Gene lists read by software from the paper's tables and supplementary files (Rummagene). Names were converted to human gene symbols, whatever the organism studied; row order is not kept.

Genes (89): PCGF5, POLR1D, UBE2D3, MYL6, SOX6, RPL35A, ATP5MG, FGFR1OP2, RPL34, RPL7, RPL9, MBD5, AHSP, NDUFA2, GABARAP, MT-ND2, LGALS3, HBM, UBA52, MIMS2, CISD2, MARCHF8, YBX3, HBG1, HBB, RPS17, AP2S1, R3HDM4, RPL31, CYBRD1, GPX1, RIOK3, SLC25A39, ELOB, INO80B, MT-ATP6, MYL4, SLC25A37, LSM14A, RPLP2, OAZ1, RPL21, ALAS2, HBG2, GSKIP, MT-CO1, TAF10, CCNI, GSPT1, BLVRB, KMT5B, RPS25, ADIPOR1, BAG1, SH3BGRL, EIF1B, HBA2, RPLP1, HEMGN, BNIP3L, TPT1, RPL13, SNCA, RPS12, BAG6, BCL2L1, LPIN2, FAU, MZT2A, OPTN, RPS15A, FKBP8, NDUFS7, FTL, CD59, RPL38, RNF10, MT-ATP8, EEF1D, RPS14, RPS7, HBA1, SLC4A1, UBB, CA1, ALDH5A1, SERF2, OST4, SH3GLB2
Column: RMB2-24-e12671-s001.xlsx-TableS3-Unnamed_76

Genes (92): SNX4, FKBP8, HBA1, MKRN1, EMC3, HBG2, OAZ1, FTH1, MT-ND4L, DCAF12, PRDX1, BNIP3L, CA1, R3HDM4, TCEA1, MT-CO1, HBQ1, MYL6, OPTN, SNCA, KRT1, RPL7, C9orf78, LYL1, AHSP, GYPB, GPX1, EPB41, FBXO7, TAX1BP1, PIM1, TANGO2, ATP6V1E1, ELOB, RPS12, ASCC2, ADIPOR1, CNIH3, ACTB, TXNDC16, FECH, RPA1, RPL13A, GOLPH3L, UBE2H, RUNDC3A, HBA2, FKBP1A, GLRX5, CDKN2D, RPS3, HEMGN, GUK1, MPP1, GSPT1, CYSTM1, PTEN, RPL21, SLC25A37, UBB, LAMTOR1, TNRC6B, BCL2L1, AP2B1, RPS28, SELENBP1, HBM, HBB, MT-ATP6, NCOA4, LAMTOR5, RPL41, MXI1, ALAS2, FTL, BLVRB, RIOK3, RPL11, AGO2, MT-ND1, PRUNE1, NDUFA2, RNF11, MIMS2, SLC4A1, EIF1B, VCF1, TZMP1, HBG1, EIF1, COX7A2, SLC14A1
Column: RMB2-24-e12671-s001.xlsx-TableS3-Unnamed_78

Genes (90): GMPR, AP2M1, UBE2H, MARCHF8, ALAS2, MTIF3, USP15, BNIP3L, ASCC2, CCDC124, OAZ1, VRK3, UBE2O, CSDE1, RBX1, AHSP, RPL7, UBE2V1, MT-ATP6, FKBP8, LGALS3, HSP90AB1, RIOK3, SLC25A39, RPS13, SLC25A37, BTRC, HBA2, SLC44A2, ADIPOR1, PRDX6, PRDX2, UBB, HBG2, MIMS2, MYL6, SF3B3, MAP2K2, GPX1, GLUL, CTSB, HBB, SKP1, DDB1, UBA52, USP12, HERC1, RBM23, RNF10, ZNF429, SLC4A1, PFDN5, MXI1, MKRN1, ELOB, YBX3, FTL, TPT1, RPL12, ISCA1, RLIG1, RPL21, PCNT, SEC62, SELENBP1, TNS1, BPGM, RPS12, HBQ1, GPBP1L1, BTF3, NCOA4, GLRX5, HBG1, SNCA, STRADB, EPB41, FGFR1OP2, HBA1, HAGH, MPP1, OAZ2, WDR83OS, UBXN6, TERF2IP, UBE2D3, UQCR11, HBD, RPS15, C15orf40
Column: RMB2-24-e12671-s001.xlsx-TableS3-Unnamed_80

Genes (91): HBA2, BNIP3L, RPL37A, PSMD2, UQCR11, PRDX2, HBQ1, TRIM58, MT-CO3, MT-CO2, SLC4A1, RIOK3, FXR1, IFIT1B, ACTB, UBB, RPS15, RPL21, FKBP8, SLC16A1, PET100, SNCA, UBA52, ALAS2, COPS3, RPS25, BSG, PAIP2, HECTD1, SELENBP1, HBG2, SLC25A37, SUDS3, TRAM1, SLC25A39, TENT5C, STRADB, ARL4A, COX7B, CCNDBP1, HBA1, GYPB, PNRC2, MT-CO1, PTGES3, RPS12, RPL41, HBM, ATP5ME, AHSP, FAU, NCOA4, ADIPOR1, CA1, C9orf78, SERF2, FBXO9, EIF2AK1, PRKAR2B, COX6B1, UBE2H, OAT, FTL, DCAF10, EPB42, MIMS2, RNF10, RPL31, RPS29, TERF2IP, EIF1, BLVRB, GYPA, GABARAP, UBE2B, HBB, DCAF12, GABARAPL2, PSMF1, HEMGN, DDX3X, MYL6, TANK, KLF1, BRD4, OAZ1, ZNF322, HNRNPK, HBG1, NACA, FTH1
Column: RMB2-24-e12671-s001.xlsx-TableS3-Unnamed_82

Genes (89): HCFC1, XPO7, CPEB4, HBB, HBG2, RPS15, RPS13, ALAS2, H3-3A, HBA1, EPB41, UBB, MT-CO3, ADIPOR1, ZDHHC3, MICAL2, SELENBP1, SEC62, FBXO7, SLC25A37, UFC1, GUK1, MYL6, AP2A1, PTEN, IK, RNF10, GYPB, TPT1, IFIT1B, PSMC1, PINK1, BSG, MT-CO1, GLUL, TCP11L2, NACA, TENT5C, EEF1A1, RPL11, RNF11, FTL, ATP5F1E, CCNI, RPS12, UBE2B, RIOK3, SLC25A39, HBM, MPP1, GNL3L, SNCA, SLC4A1, UBE2H, RMND5A, RNF187, RSAD2, SSU72, GPX1, SMOX, HBG1, AKAP9, FKBP8, RANBP10, SDCBP, PCGF5, YBX3, HEMGN, SLC14A1, OPA1, USP12, HBA2, BNIP3L, NAA30, UBAC1, CUL4A, EIF4A2, UBA52, C9orf78, FDFT1, BCL2L1, TRIP12, GLRX5, OAZ1, FBXO9, MAP1LC3B, AHSP, SLC7A5, MARF1
Column: RMB2-24-e12671-s001.xlsx-TableS3-Unnamed_84

Genes (94): EIF2AK1, FTH1, HBG1, NCOA4, PET100, GPX1, EIF1, MT-ND3, RPS9, WASF2, OAZ1, BNIP3L, MYL4, MARCHF8, TCP11L2, ROMO1, SMOX, PRDX2, TANK, UBB, TERF2IP, KLHDC8B, MICAL2, PFDN5, H3-3A, HBM, CACYBP, NADSYN1, HSP90AA1, ANP32B, BCL2L1, EPB41, FECH, HBA2, RPL21, SLC25A37, SLC4A1, TALDO1, ATP5ME, MFSD2B, SLC25A39, ALAS2, MKRN1, GABARAPL2, NDUFA1, BSG, MIMS2, GYPB, RPLP2, UBE2H, EPB42, MYL6, ACO2, GSPT1, ELOF1, GABARAP, OAZ2, UBE2D3, TESC, AHSP, HBA1, FKBP8, ATP5PB, YBX3, GCLC, UBA52, SELENBP1, ATP6V1D, ACTB, BLVRB, NACA, GSTO1, SEC62, MAP1LC3B, C9orf78, FBXO7, MT-CO3, UQCR11, ANAPC10, HBB, BPGM, RPS12, SIAH2, SKP1, SNCA, MT-CO1, HBG2, COX6B1, ARL4A, LYL1, COX8A, FTL, WNK1, GUK1
Column: RMB2-24-e12671-s001.xlsx-TableS3-Unnamed_86

Genes (94): RNASEK, OSBP2, BNIP3L, RPL21, NDUFA13, WNK1, RNF10, PTP4A2, SNCA, ELOB, GABARAP, TRAK2, ALDOA, MXI1, GABARAPL2, PRDX2, AHSP, SLC25A39, MYL6, RNF11, SLC25A37, BLVRB, GLRX5, TRIM58, MARCHF8, ATP6V0C, DMTN, SMDT1, MKRN1, GPX1, FAU, OAZ1, GYPB, ADIPOR1, BCL2L1, OAT, NARF, NSUN3, MT-CO1, GUK1, FBXO9, IFIT1B, MAP2K3, MT-ND3, ASCC2, FKBP8, GNAS, UBL5, RPS2, HBG1, HBM, EIF1B, NCOA4, MPP1, MZT2B, GSPT1, PET100, UBA52, ASAP1, PHOSPHO1, SMOX, DCXR, C9orf78, HBA2, HBA1, COX6B1, RAB5A, THOC7, GOLGA7, BCAS3, RPS3, RAB2B, MIMS2, ZNF385B, SRP14, RPL37A, HBG2, CD59, RIOK3, UBB, AP2B1, SLC4A1, SERF2, RBM38, CDC34, UBE2H, RPS12, GYPC, FTL, BSG, BTF3, ALAS2, UBE2V1, HBB
Column: RMB2-24-e12671-s001.xlsx-TableS3-Unnamed_88

Genes (93): SLC25A39, GABARAPL2, AP2B1, MYL6, GUK1, TMCC2, TERF2IP, BLVRB, ELOB, C4A, PSMD2, MAP2K3, AHSP, ISCU, RPL35A, RPL21, HBA1, TRIM58, TFDP1, BNIP3L, SAT1, UBA52, TCP11L2, FECH, EIF5, MKRN1, WNK1, EIF1B, HNRNPA1, RPL23A, SMOX, BPGM, UQCR10, IFIT1B, HBA2, BSG, UBE2H, OAZ1, UCP2, FBXO7, HBD, PIM1, C9orf78, DPM2, STRADB, HPS1, SLC25A37, ATP5F1E, NDUFS7, SELENBP1, MRPL22, UBL5, BCL2L1, ALAS2, OSBP2, RPS14, TENT5C, CA1, SKP1, FLCN, MBNL3, THEM5, RPS12, GLRX5, TMBIM6, GLUL, PFDN5, SLC4A1, EIF5A, SERF2, HBM, CLPB, HBB, UBE2D3, NCOA4, ACTB, ATP5MF, RPL31, GPX1, FKBP8, HBG2, HBG1, RBM23, UBB, DCAF12, ORMDL3, MT-CO1, SNCA, RIOK3, RPS15A, MPP1, TPT1, SOD1
Column: RMB2-24-e12671-s001.xlsx-TableS3-Unnamed_90

Genes (92): EMC3, SERF2, UBE2K, RPS13, OPTN, MZT2A, PCMTD2, UBE2H, TRIM58, ST13, CPEB4, MXI1, PRDX6, AGAP4, UBB, GABARAPL1, HEMGN, CREG1, GLUL, BNIP3L, STMP1, SNCA, TMCC2, GABARAPL2, ALAS2, OSBP2, RNF10, DCAF11, MAP2K3, TXNDC16, BLOC1S4, SLC4A1, SLC25A39, MT-ND2, SELENBP1, CA1, TERF2IP, KLF3, USP12, MPP1, HBA1, EPB41, SKP1, TOR1AIP2, EIF1, BCL2L1, BPGM, MOB1B, ASAP1, GLRX5, DMAC2L, ATP5F1E, HDGF, GYPB, HBG1, HBA2, FURIN, LGALS3, UBA52, FTL, RETREG2, UBE2B, COX7C, HBQ1, RPS12, MT-CO1, EIF1B, MYL6, YIPF6, HBG2, RALBP1, FKBP8, YBX3, NDUFA11, JAZF1, SLC35F5, NCOA4, DNAJB6, BRD4, AGO2, SLC25A37, FTH1, KIDINS220, TBCEL, RPL30, PIM1, FBXO7, AHSP, STRADB, MBNL1, FOXO3, HBB
Column: RMB2-24-e12671-s001.xlsx-TableS3-Unnamed_92

Genes (91): RPL15, RPS13, SERF2, RPL30, RPL10, RPS15A, RPL38, RPS18, RPL14, RPS10, RPL36A, RPL29, RPL10A, HMGB3, AHSP, RPS6, RPS27A, RPS5, RPL24, RPS19, FTH1, RPS9, RPS25, TPT1, RPL5, RPL4, RPL7A, RPL3, FTL, RPS23, RPL8, RPL19, RPL32, RPL26, MT-ATP8, RPS14, PABPC1, MT-CO3, RPL27A, RPS12, RPL9, MT-CO1, HBA1, RPL35A, RPL21, HBA2, RPL37, HBG2, RPS28, RPS29, HBB, PRDX2, RPS3A, RPL35, RPS2, RPS20, EEF1A1, RPL27, RPL41, RACK1, RPS16, RPL7, RPL28, RPLP0, EEF1B2, HBM, RPS21, FAU, RPL6, RPL18A, RPS8, RPS4X, RPS15, RPL23A, UBE2V2, RPS24, RPL37A, RPS7, RPS27, RPL11, RPS3, RPS17, RPL13, RPL13A, RPS11, UBA52, RPL31, RPLP2, RPL34, RPL17, RPLP1
Column: RMB2-24-e12671-s001.xlsx-TableS3-Unnamed_94

Genes (93): OGDH, HBG2, SH3GLB2, OAZ1, EHD1, HBM, EPB41, HBQ1, HBB, HNRNPK, RNF10, YBX3, SNCA, TMEM106C, UBB, SEC62, RPS8, EIF1AY, RNF11, RAB2B, MT-CO3, GLRX5, CAT, TGM2, CDC34, WNK1, HBA2, FTL, SLC25A39, C9orf78, CDKN2D, PSMF1, WDR46, BLVRB, MBOAT2, MAP2K3, FIS1, UBE2O, UQCR11, GUK1, EEF2, FBXO9, FTH1, KRT1, ACO2, THEM5, NDUFA3, GFUS, ELOB, HBA1, ARL6IP1, ALAS2, TALDO1, SOD1, GYPC, SUPT5H, MXI1, MGME1, BNIP3L, PRDX2, ATP5MF, AP2S1, RMND5A, EPN1, HBD, MT-CO1, CDIPT, UBE2B, FKBP8, HDLBP, GABARAP, MT-ND2, CD59, SLC25A37, BPGM, AHSP, HNRNPUL1, RAB6A, PFDN5, TPT1, MYL6, PPP1CB, SELENBP1, ABTB1, H3-3A, SERF2, YY1, CSDE1, GTF2A1, PABPC1, CARM1, SLC4A1, HBG1
Column: RMB2-24-e12671-s001.xlsx-TableS3-Unnamed_96

Genes (92): TENT5C, MOSPD1, GSPT1, PRDX2, ATG9A, RNF11, HBB, COPZ1, CA1, PIH1D1, OAZ1, PGLS, ISCU, MT-CO1, DCUN1D1, HBM, PABPC1, ELOB, GYPC, COX7B, SNCA, UROD, UBE2B, GABARAPL2, SOD1, CNBP, BNIP3L, MAP2K3, UBL5, SKP1, RPS10, MXI1, RPL21, HBA1, SLC25A37, LAMTOR5, GMPR, ALKBH7, GABARAP, NDEL1, ALAS2, HBG2, PITHD1, FURIN, FAU, RNF10, POLR1D, RBM38, MKRN1, RPLP1, LYL1, FKBP8, PIP4K2A, SLC25A39, BSG, FBXO7, TANK, HBA2, RPS12, BPGM, DCAF12, MAP1LC3B, ARL4A, MYL6, MYL4, SDCBP, TALDO1, TERF2IP, RABGAP1L, ADIPOR1, BLVRB, GUK1, UQCR11, AHSP, SEC14L1, BTF3, UBB, SLC4A1, HSP90AB1, FECH, RGS10, HBG1, H1-2, ASAP1, SERF2, SH3BGRL3, TMCC2, CDKN2D, SRRD, HBQ1, EIF1, FTL
Column: RMB2-24-e12671-s001.xlsx-TableS3-Unnamed_98

Genes (89): TENT5C, SARS1, WNK1, FGFR1OP2, NOL11, ESPN, COPB1, SUB1, EMC4, RNF10, NCOA4, MTPN, RSRP1, RNF11, YBX3, DCAF12, WDR26, LYL1, YBX1, SLC25A39, SLC25A37, MRPL18, RAB2A, BNIP3L, MARCHF8, NDUFB6, SEC62, GNL3, UBE2O, RAD23A, STRADB, ACTB, HBA2, ADIPOR1, FECH, PAFAH1B2, SMIM5, RPS19, HBQ1, ZNF410, CCNDBP1, ELOB, UBB, BSG, FKBP8, H2AJ, RPL41, RRN3, TMEM59, NECAP2, FAM234A, ANAPC5, SNCA, SLC4A1, H2AC19, H2AC18, CAMLG, HBG1, RPL7, HBA1, KPNA6, UROD, HBB, DDX50, BLVRB, EIF4G1, RPL18A, TMCC2, GMPR, CD55, NUDT4, DCUN1D1, OAZ1, PSMF1, FTL, HNRNPD, HBS1L, NRDC, RPL18, RPS11, RBM38, HEMGN, STOM, MYL6, RPS19BP1, FTH1, RPS12, EIF1, HBG2
Column: RMB2-24-e12671-s001.xlsx-TableS3-Unnamed_100

Genes (93): RPS13, PRDX2, CA1, LUC7L3, EPB42, RPL38, RPS19, MGST3, NDUFB1, MT-ND1, GYPA, RPL21, RPS23, RPS20, RPL41, RPS21, RPL31, HBD, RPL34, SLC25A37, MZT2B, MT-CO2, ACSS2, ALAS2, LSM5, MT-CO1, BTF3, CA2, DCAF11, RPS29, RPL35A, PIGQ, RPS15A, SLC11A2, RPL11, HBA1, AHSP, RPS27A, RPS27, RPL13, HMBS, ALAD, RPL28, RPL19, RPL37, RPL30, RPL27A, PCLAF, RPL32, UROD, FTH1, HBG2, HSPE1, RPS28, HBB, MT-ND4L, MT-ATP8, PET100, TOMM7, COX6A1, SLC25A39, RPS24, RPS14, RPL26, GYPB, SOX6, SRSF5, RPS18, FAM20B, SELENBP1, RPLP1, TPT1, BLVRB, HBM, NDUFA13, TCTN3, TFRC, UQCR11, COX17, SLC4A1, RPL35, RPL5, FAU, RPS2, ACTB, HMGN2, ACP1, UBL5, HMGB1, HBA2, TROAP, RPLP2, RPL15
Column: RMB2-24-e12671-s001.xlsx-TableS3-Unnamed_102

Genes (90): MT-CO3, HBA1, HBD, MT-CO1, SNCA, SELENBP1, FNIP1, GABARAP, TENT5C, SERF2, FTL, CYB5R3, BSG, PCTP, FAXDC2, RPL4, ALAS2, ATP6V0C, BCL2L1, TCP11L2, PCBP2, CISD2, ANK1, MT-ATP8, MPP1, SEC14L4, ATP5F1E, BTF3, LGALS3, DYNLL1, UBE2O, HEMGN, CHMP3, GYPC, DNAJB9, COXFA4, RBX1, EIF5A, HBA2, HBG1, RPS12, SDHB, AHSP, AP2S1, GABARAPL2, HBB, RPS5, BNIP3L, UBE2V1, GFUS, RNF10, CHP1, OST4, HBG2, UBR4, OPTN, STAU1, EIF3H, RPL11, SLC4A1, UBE2H, UBB, THRAP3, BLVRB, MKRN1, PCGF5, DMTN, SLC25A39, RPL28, TFDP1, MT-ATP6, FOXO3, NCOA4, RPL23A, GALNT10, MARK3, SLC25A37, RPL21, HBM, SPTB, GUK1, EPB41, RPS8, COX7B, ANKRD9, BPGM, C9orf78, LAMTOR5, UBA52, GLRX5
Column: RMB2-24-e12671-s001.xlsx-TableS3-Unnamed_104

Genes (81): LGALS3, GLRX5, DOCK10, SLC25A37, BSPRY, HBB, SRP9, RPL4, AHSP, SLC4A1, MT-ATP6, GFUS, BCL2L1, RPS5, UBB, RPL11, PSMD1, RPL28, OST4, BSG, SP100, LAMTOR5, C9orf78, CBLN2, RPL23A, HBG1, FTL, BNIP3L, CISD2, UBA52, ZNF445, IGF2R, MARK3, RPS12, CHP1, PCGF5, SDHB, DNAJB9, ALAS2, PCBP2, HBM, BLVRB, UBE2V1, MT-CO1, PRRG3, RPL41, CMPK1, COXFA4, HBA1, SELENBP1, GPR85, GABARAP, BPGM, MT-ATP8, RNF10, AP2S1, GUK1, SERF2, RBX1, RPS8, SAMD12, GREM1, DUX4, SLC25A39, RPL21, PLEKHA3, HBG2, COX7B, CHMP3, SAFB, FAXDC2, SNCA, HBA2, FNIP1, GABARAPL2, EIF3H, UBE2H, BTF3, DYNLL1, HBD, LUZP1
Column: RMB2-24-e12671-s001.xlsx-TableS3-Unnamed_106

Genes (92): UBE2H, HBA2, WNK1, POLR1D, EPB41, TRAPPC5, IFI27, MT-ND2, HMG20B, TMBIM6, MT-CO3, GUK1, GYPA, RPL5, C9orf78, MT-CO1, BNIP3L, CCNI, EPB42, RNF181, SLC4A1, MT-CO2, PDCD10, MYL4, ARL6IP5, NCOA4, MAP2K3, RPL21, RPS5, CPOX, SNCA, FTL, FKBP8, MT-ATP8, CDKN2D, CAT, BRK1, COX8A, SLC25A37, GYPB, GPX1, STMP1, YBX3, SLC25A39, GABARAPL2, IRF3, RPL41, HBB, MAP1LC3B, HBG2, RB1, GYPC, UBL5, HBA1, H3-3A, ANXA7, BAG1, MICAL2, HBM, UQCR11, SEC62, AHSP, MAP2K2, TSPAN5, CHPT1, ADIPOR1, NELFE, ALAS2, RBM38, TPT1, RIOK3, RNF10, TMEM86B, BLVRB, MPP1, UBB, ATP5F1E, PFDN5, RUNDC3A, SELENBP1, NDUFV2, SERF2, MYL6, SPSB3, OAZ1, HBG1, STXBP2, SMIM1, PRDX2, TOMM6, ATP5MF, CYB5R3
Column: RMB2-24-e12671-s001.xlsx-TableS3-Unnamed_108

Genes (88): MOSPD1, UBE2O, HIGD1A, ABCF1, SLC43A1, CCS, R3HDM4, ARL4A, SAP18, GYPA, HBA2, OAZ1, SLC4A1, SLC25A37, RPL11, SRGAP2C, RPIA, ARL6IP1, TSPAN5, YBX3, ARPC3, NFIX, MPP1, FKBP8, GRINA, EIF5, HNRNPK, TNIP1, YPEL4, SREK1IP1, TMEM200B, REXO2, BSG, HBB, MT-CO2, MT-CO1, MST1, SNCA, EIF1AY, HBA1, HEMGN, PABPC1, ADIPOR1, SLC25A39, EIF2AK1, GPX1, MOB2, RFXANK, CNOT2, TBL1XR1, TMCC2, RPL7, ERMAP, GUK1, RPL21, KRT1, SBNO1, PSAP, UBXN6, POLR2C, ESPN, PHOSPHO1, MT-ND3, CHST2, USP7, UBA52, ALAS2, MT-ND4, SLC25A42, NR2C2AP, HBG1, HBG2, DLD, SEC62, DCAF12, FAM117A, FBXO9, UBE2H, UNC45A, BLVRB, AHSP, PFDN5, SRSF8, EIF5A, C9orf40, ATP6V0C, SART1, UROD
Column: RMB2-24-e12671-s001.xlsx-TableS3-Unnamed_110

Genes (83): GPR85, KRT1, EIF5A, BLVRB, ATP6V0C, MXI1, SSC5D, GUK1, TSHZ2, YBX3, UBA52, RPIA, FKBP8, SLC25A42, IGF2R, SLC25A37, FBXO9, OAZ1, R3HDM4, TNIP1, HBG1, ABCF1, SART1, MOSPD1, RAD51B, MT-CO2, PRRG3, MPP1, TMCC2, GYPA, DLD, UROD, UBE2O, MT-ND4, EIF2AK1, CCS, LARP4, MGAT5B, UNC45A, MT-CO1, KCNA6, HBB, TSPAN5, ARL4A, MOB2, RPL21, ARL6IP1, YDJC, FETUB, HBA1, PUSL1, PFDN5, BSG, HNRNPK, RFXANK, AHSP, HBA2, MT-ND3, MST1, HBG2, MRPS18B, H3C10, ARPC3, SEC62, POLR2C, SGO1, PDP1, SREK1IP1, ABCG8, HEMGN, SCRN3, PSAP, GREM1, CHST2, ALAS2, EIF5, PABPC1, ESPN, SRSF8, UBE2H, SBNO1, RPL11, SLC4A1
Column: RMB2-24-e12671-s001.xlsx-TableS3-Unnamed_112

Genes (68): MS4A4E, CARD9, FETUB, SCRN3, PPP2R2C, ZBTB8B, MT-ATP6, MT-CO1, SLC13A5, IGF2R, OR10G3, SGO1, KIAA1614, KCNA6, AHSP, NRG1, PUSL1, KCNAB2, NALF1, UBA52, MGAT5B, GYPA, NKTR, SSC5D, ATP7B, HBA2, BRCA1, YDJC, SNX27, MYEF2, AR, ZFP30, WIPI1, SIX6, ABCG8, PLEKHH1, PPIP5K2, HLCS, PDP1, HBG1, MRPS18B, HBB, MT-CO2, DDX17, SETD5, PRRG3, SP100, MXI1, MT-ND1, TSHZ2, FGF13, SNX2, CTC1, GPR85, AK4, RAD51B, ZNF618, GREM1, MT-ATP8, MT-ND6, ALAS2, MT-ND3, HBG2, H3C10, LARP4, RFXANK, PABPC1, HBA1
Column: RMB2-24-e12671-s001.xlsx-TableS3-Unnamed_114

Genes (89): DCAF12, WAC, MYL6, ALAS2, SH3BGRL, HBA1, IFIT1B, ASCC2, HBG2, UBB, HBM, SNX3, BCL2L1, WNK1, TSPAN5, TRIM23, SLC4A1, VCF1, HBB, FIS1, PRDX5, RNF10, MKRN1, RPL19, PITHD1, TRIM58, MPP1, TOMM6, PHOSPHO1, RPS14, MT-CO2, ARFRP1, TXN, MARCHF8, HEMGN, UBE2B, HBQ1, OAZ1, BSG, ACTB, HIGD1A, HBA2, PRDX6, YBX3, RBM38, UBE2H, REX1BD, EIF3J, MT-CO1, CSDE1, NDUFA6, FTL, COX7B, SERF2, ADIPOR1, MIMS2, RHD, AHSP, CISD2, FBXO7, PABPC1, SELENOK, COX20, VPS28, GABARAPL2, NPRL3, STRADB, GSPT1, FBXO9, BPGM, UQCR11, EIF1, EPB41, BNIP3L, DMTN, YIPF1, CA1, EIF2AK1, CDC34, RGS10, SNCA, SLC25A37, H3-3A, HBG1, RBX1, RPL21, EIF1AY, ANKH, SLC25A39
Column: RMB2-24-e12671-s001.xlsx-TableS3-Unnamed_116

Genes (92): MYL4, MT-ND4, AHSP, CYB5A, HBA1, GNAS, CCDC28A, RPL21, MIMS2, BPGM, TPM1, GYPC, ANXA7, BLVRB, OAZ2, AK1, CHMP5, TENT5C, TCP11L2, HEMGN, HBB, BCL2L1, ALAS2, UBB, OAZ1, MT-ATP6, FKBP8, MAP2K3, BIRC2, HBA2, SELENBP1, WNK1, CHCHD2, FBXO9, EIF1AY, RPS15A, SH3BGRL3, RIOK3, HECTD4, SLC25A39, MT-CYB, COX7B, GABARAP, NCOA4, GPX1, SRSF8, GUK1, HNRNPK, FTL, IBA57, ATP5F1E, KHNYN, SKP1, MCOLN1, C6orf62, MKNK2, HAGH, METTL9, MARCHF8, HBG1, SERF2, CALCOCO2, SNCA, CCNDBP1, LARP1, RPS27, MT-CO1, CALM3, CHMP3, AP2B1, IFIT1B, WASF2, TRAPPC5, PPP1CB, CNPPD1, HBM, EIF1, SIAH2, HBD, DNAJB2, DYNLRB1, BNIP3L, OSBP2, SLC25A37, LSM14A, PIM1, OPTN, MAF1, SLC4A1, EPB42, HBQ1, RPS25
Column: RMB2-24-e12671-s001.xlsx-TableS3-Unnamed_118

Genes (95): ZFAND6, TMBIM6, RBM38, PAIP2, SKP1, HADHA, RPS12, SLC25A39, SNX3, DPP8, RIOK3, FAU, CSDE1, XPO7, UQCR11, MKRN1, EIF2AK1, SAT1, AHSP, CDKN2D, CSTB, UBB, UROD, GYPC, USP15, SUB1, HEPACAM2, RPL31, TMCC2, USP9X, HBA1, FKBP8, NARF, NCOA4, C9orf78, HEMGN, RPL41, SLC25A37, RNF10, UBE2K, LPIN2, TRIM58, SUPT4H1, GLRX5, UQCRB, BLOC1S6, GABARAP, OAZ1, SNW1, R3HDM4, EIF1, TFDP2, TERF2IP, GUK1, BNIP3L, ALAS2, BLVRB, RPL18, SELENBP1, DCUN1D1, ADIPOR1, RAB2B, RPL30, SSNA1, FECH, YAF2, MZT2A, EIF1AY, CALCOCO1, BPGM, GSPT1, MT-ATP8, HBG1, UBE2B, HBM, HBG2, HBB, MARCHF8, RPL13, COX7B, PABPC1, RPS11, SNCA, TPT1, RPLP2, ST3GAL1, APOBEC3A, UBA52, BSG, ISCU, SLC4A1, GABARAPL2, HBA2, RPL18A, CTSB
Column: RMB2-24-e12671-s001.xlsx-TableS3-Unnamed_120

Genes (81): TMBIM6, HBA2, RPS11, MT-ND1, BLOC1S6, NCOA4, HBG1, HBG2, CSDE1, GREM1, C9orf78, AKIP1, GSPT1, UBB, FAU, MKRN1, RPS12, SNX3, SNCA, BLVRB, R3HDM4, RNF10, UBA52, SUB1, RASL10B, BSG, APOBEC3A, MT-CO2, RPL30, FKBP8, HBB, EIF1, COX7B, PLCD4, HBA1, EIF1AY, GUK1, SOHLH2, RPLP2, TFDP2, ZSWIM1, UQCR11, RPL41, TMCC2, GLRX5, GABARAPL2, CBLN2, SLC4A1, GABARAP, IGF2R, HBM, TPT1, SLC25A39, NR4A1, PRRG3, PABPC1, HEMGN, SELENBP1, CCDC102B, ADIPOR1, MARCHF8, SAMD12, AHSP, RAB2B, UQCRB, UROD, EML6, PEX26, ALAS2, PPM1L, CTSB, OAZ1, USP15, BNIP3L, SLC25A37, RPL31, DCUN1D1, SAT1, GPR85, YAF2, DPP8
Column: RMB2-24-e12671-s001.xlsx-TableS3-Unnamed_122

Genes (89): VTI1B, AKAP19, GUCD1, YBX1, SLC25A37, CISD2, AHSP, DDX3X, FTL, BPGM, ATP5F1E, BLVRB, SLC25A39, DCAF12, YWHAB, ACP1, PCBP2, HBA1, ALAS2, YY1AP1, BNIP3L, SNCA, TENT5C, EIF2AK1, HEMGN, SMIM24, RPL21, CA1, GYPC, SDCBP, STRADB, RPS12, BSG, SLC4A1, SERF2, MIMS2, GPX1, BCL2L1, HBQ1, HBA2, USP15, NFIX, PSMF1, SAP18, BTF3, HBM, GSPT1, SEC62, ANK1, LPIN2, LGALS3, PINK1, MYL6, CYB5R1, RNF10, HBB, MARCHF8, CCNI, FECH, DCUN1D1, YPEL3, FOXO3, ZC3H15, TCEA1, UBA52, UQCRH, ELOB, GYPB, EPB41, RIOK3, HBD, GUK1, YBX3, MKRN1, MT-CO1, VCF2, TRIM58, SPTB, RPLP2, FBXO7, OAZ1, IFT52, KPNA1, ARNT, MICAL2, ADIPOR1, TMBIM6, NCOA4, UBB
Column: RMB2-24-e12671-s001.xlsx-TableS3-Unnamed_124

Genes (51): CCS, MCOLN3, KLKB1, ECE1, YAF2, DAPK2, DNAI3, F13A1, MBTPS1, FLACC1, FAM236D, LURAP1L, ZCRB1, TYRP1, ADRA1A, NCOR1, MT-CO2, TYW3, KCNAB3, ANO3, KIAA1549L, ORC3, CRELD1, DNAI4, ZNF223, MAGI2, PPARA, TRAK2, C11orf91, ZDHHC18, SORBS1, SCAF4, SEC62, ALDH5A1, RELCH, ZNF317, BLZF1, OR5J2, ECT2, STATH, DMXL1, SERPINI2, TMEM106B, PAICS, GRAMD1C, SLC38A7, GARNL3, CD59, HDC, MINDY2, MAP4K5
Column: RMB2-24-e12671-s001.xlsx-TableS3-Unnamed_126

Genes (58): YAF2, HBA1, TMSB4X, SP100, GRAMD1C, FLACC1, ALDH5A1, PAICS, SERPINI2, HDC, PGRMC1, ZDHHC18, OR5J2, DNMT3A, CCS, ECT2, MT-CO3, MT-ND4, SNX27, KIAA1549L, GREM1, DNAI3, B2M, ZNF223, ANO3, PRRG3, RELCH, LURAP1L, MT-CO2, TMEM106B, DMXL1, SLC38A7, PPBP, MT-ND6, MCOLN3, TRAK2, ECE1, SORBS1, IGF2R, ADRA1A, MBTPS1, TYW3, MAP4K5, MT-ND5, COL6A3, F13A1, C11orf91, TYRP1, SCAF4, CRELD1, SEC62, BLZF1, FAM236D, ZCRB1, GPR85, PPARA, STATH, GARNL3
Column: RMB2-24-e12671-s001.xlsx-TableS3-Unnamed_128

Genes (70): PGRMC1, PRRG3, MT-ND6, GREM1, RELCH, EIF3C, CCS, SDC4, ECE1, FLACC1, MT-CO1, DNAI3, PSMD1, ZDHHC18, OBSCN, SEC62, TERF2IP, PPBP, HDC, SH3BGRL2, MAP4K5, ZCRB1, SAMD12, PTP4A2, DCLRE1C, VCAN, DNMT3A, TMSB4X, CMIP, GPR85, HBA2, LURAP1L, HBB, C11orf91, MT-CO2, FTL, SENP3, SCAF4, ECT2, SP100, CHADL, SNX27, WDFY4, HBG2, GRAMD1C, YAF2, ANKRD1, FUS, IGF2R, FAM236D, VSIR, MT-ND4, MT-ND5, TMEM106B, HBA1, COL6A3, DMXL1, CD3G, F13A1, ADRA1A, MT-CO3, TYW3, ALDH5A1, MARCHF6, SRGAP1, TRAK2, ZNF223, GNG7, STATH, B2M
Column: RMB2-24-e12671-s001.xlsx-TableS3-Unnamed_130

Genes (93): RPLP1, MAP2K3, POLR1D, SNX13, RPS12, HBG2, BNIP3L, HPS1, SKP1, LYL1, WASF2, LSM14A, AGO2, USP15, LGALS3, ANK1, UBB, MKRN1, UBA52, ATG9A, C9orf78, HBG1, EIF5, MXI1, RPS15A, EIF1, TERF2IP, RPS15, BAG1, FECH, NCOA4, FBXO9, IFIT1B, PRDX2, SNCA, PSMF1, MT-CO1, OAZ1, GYPC, DPCD, TMCC2, HBA1, HEMGN, RPS11, HBZ, UBE2B, RDH11, ACTB, FKBP8, PDAP1, DMAC2L, UBC, BLVRB, GYPA, HBB, GHITM, RPL35, CALM2, PABPC1, HMBS, CTSB, SLC4A1, NDUFA13, ITLN1, BABAM1, ELOB, TRIM58, SOD1, BTF3, TYW1, RPL30, GYPB, HBA2, GLRX5, ALAS2, FTL, HBD, DAD1, SLC25A37, MPP1, GABARAPL2, OAZ2, ARL4A, RPS17, BPGM, LPIN2, BSG, SEC62, FTH1, GUK1, RPL21, RPL35A, EIF1AY
Column: RMB2-24-e12671-s001.xlsx-TableS3-Unnamed_132

Genes (95): SNCA, MXI1, SRP72, EIF1, SLC4A1, IRF2, SLC14A1, OAZ1, TERF2IP, BPGM, R3HDM4, GYPB, ALAS2, FGFR1OP2, FKBP8, BOLA2B, RPL35A, HBA2, HBB, EIF1AY, RPS8, USP4, RPL5, PIP4K2A, OSBP2, FBXL5, TPT1, H2AJ, MKRN1, DDB1, UBA52, OST4, FAU, NDUFA1, SLC25A39, HBM, HBA1, DCUN1D1, DCAF11, FTL, BNIP3L, MIMS2, MT-ND1, RPL21, SEC62, GUK1, TALDO1, NDUFA13, RBM38, EIF5A, MAP2K3, MT-CO1, BSG, SELENBP1, RPL41, OPTN, HBG1, DCAF12, SDHA, HBG2, RNF10, SLC25A37, STRADB, NCOA4, GABARAP, RAB2B, RPL11, YBX1, AHSP, SH3BGRL3, FECH, HBQ1, CTSB, DPCD, GLRX5, RPS12, UBB, MYL6, TBCEL, BAG6, CISD2, MPP1, DYNLL1, UBE2H, MT-CO3, OPA1, PSMF1, GYPC, RETREG3, RPL26, PRDX2, TFDP1, NACA, FAM20B, WNK1
Column: RMB2-24-e12671-s001.xlsx-TableS3-Unnamed_134

Genes (86): SLC25A39, SAMD12, EIF1, GUK1, OAZ1, MT-ND2, AHSP, MRPL41, SMG7, PHOSPHO1, SAP18, R3HDM4, HBZ, NDUFA1, ATP6V0B, UBB, USP12, SERF2, ERMAP, YPEL3, FBXO7, EMC3, TOMM5, HBA2, BAG1, PRDX2, RPS12, BTF3, PSMA6, SELENOK, SEC14L1, GABARAPL2, HDAC2, HDGF, MARF1, ELOVL6, MT-CO1, IGF2BP2, TRIM58, HBA1, TPT1, YBX1, HBB, TLN1, LGALS3, PLCL2, PSMD1, AP2S1, VPS13B, BSG, BAG6, FTH1, RPL35A, WASF2, MPP1, NCOA4, HBE1, TMCC2, BRD4, ELOB, RIOK3, AKIRIN2, RPLP1, RPL21, SLC25A37, GPX1, TGM2, PABPC1, HBG1, MXI1, RGS10, GYPC, RMND5A, FTL, BNIP3L, HSP90AA1, RNF10, HBG2, FKBP8, RPS25, STAM, SAT1, YBX3, MTURN, GNAS, BPGM
Column: RMB2-24-e12671-s001.xlsx-TableS3-Unnamed_136

Genes (93): ALDH5A1, BPGM, CPEB4, HBM, MYL6, FTL, HAGH, VCF1, DCUN1D1, GLUL, AIDA, HK1, YBX3, SLC25A39, WBP2, RNF10, EIF1B, RPLP1, HBA2, FURIN, RPL36AL, DCTN4, TENT5C, GUK1, TPT1, CALM3, DR1, HBB, DCAF12, RPL31, ACTR10, GLRX5, UBE2D3, TKT, KRT1, ALAS2, NCOA4, MPP1, SELENBP1, WDR59, BCL2L1, NDUFA10, PIP4K2A, MKRN1, UHMK1, PSME4, RPL37A, AHSP, CARM1, RPL23A, SNCA, PRDX6, GYPA, RGS10, LGALS3, FBXO7, UBB, MYL4, OAZ1, ADIPOR1, SLC25A37, E2F2, MIMS2, HBA1, MT-CO1, SP2, STXBP2, FAM120A, C9orf78, SLC4A1, SH3BGRL3, MBNL3, PITHD1, TRAK2, PRDX2, GHITM, RPL7A, MT-CO3, SKP1, WIPI2, EIF1AY, MT-CO2, PHOSPHO1, TALDO1, HBD, SNX3, PABPC1, CCNDBP1, GABARAPL2, TRIM58, WNK1, MAN2A2, UBA52
Column: RMB2-24-e12671-s001.xlsx-TableS3-Unnamed_138

Genes (93): UBE2B, UBQLN1, CCNDBP1, OAZ1, ELOB, NDUFB9, SLC25A39, ST13, MT-CO1, GLRX5, TLCD4, BNIP3L, CNIH3, FBXO7, HBG1, HBA2, BLVRB, HBQ1, SNCA, RPL24, SNX3, HSP90AA1, EEF1A1, USP4, GYPB, FECH, FBXO9, TERF2IP, BCL2L1, HAUS3, BPGM, WNK1, RAD23A, SLC4A1, YBX3, SLC14A1, WIPI2, JPT1, AHSP, BLOC1S6, MKRN1, TRIM58, MAT2B, BIRC2, HBB, MIMS2, PRDX2, RAP1B, WBP2, GAPVD1, C9orf78, GSPT1, RIOK3, PRDX1, RPL41, TENT5C, HBA1, NCOA4, EPB41, HNRNPK, ARF1, PCMT1, HBM, SKP1, FIS1, TAL1, TMOD1, UBB, UBA52, FTL, MARCHF8, TANK, LAMTOR5, MYL6, ARHGEF12, JAZF1, IFIT1B, CAT, ISCU, MXI1, RNF11, FKBP8, DCAF12, SLC25A37, YOD1, HBG2, ALAS2, MT-ND3, PNP, MPP1, EIF1AY, GABARAPL2, DNAJC6
Column: RMB2-24-e12671-s001.xlsx-TableS3-Unnamed_140

Genes (86): FTH1, MT-CYB, AHSP, PSKH1, TRAK2, GYPB, SERF2, HMGB2, RPL6, SLC4A1, FTL, GYPC, ELOB, HBG2, ATP5PF, FAHD1, NDUFB1, RPLP1, RPS3, SNCA, MT-ND3, LSM5, MGST3, EEF1B2, H3-3A, H2AC13, MT-ND2, GYPA, RPS8, BLVRB, NUDT4, UQCR11, SLC25A39, HBA2, TPT1, PRDX2, USP7, RPL21, HBB, CDC27, HBG1, RPL37A, FECH, B2M, RPL4, MT-CO1, MT-CO3, RPS12, ALAS2, RPS10, TAF10, HEMGN, RPLP2, RPL18A, PTTG1, HERC2, UBA52, SSBP3, OAZ1, TFRC, HBA1, RPS27, CALM1, SNRPD2, MT-ND1, BSG, SPTA1, RPL23A, CCDC167, NDUFA1, TPM1, RPL35, PABPC1, SMIM1, ALAD, IMMP1L, PPIL2, STRADB, RPS27A, RPL19, TFDP1, FAXDC2, SLC25A37, CCT2, RHAG, HBM
Column: RMB2-24-e12671-s001.xlsx-TableS3-Unnamed_142

Genes (88): PLAA, HBM, ATG9A, ARF5, HAGH, PTGES3, WDR83OS, UBE2H, OAZ1, CHPT1, BLVRB, MAT2B, HBB, HBD, NDUFB3, ZNHIT1, THOC7, GABARAPL2, SERF2, HBG1, PSMA7, BAG1, GPX1, SOD2, ARF1, MT-CO1, PABPC1, EIF1, NDUFA11, POLR1D, RPL21, BPGM, AHSP, CA1, FIS1, ARL6IP1, FBXO7, TENT5C, PRDX2, HBG2, FKBP8, SEC62, NDUFA13, H3-3A, UBA52, MXI1, FBXO9, PCMTD1, ARPC1A, DRC8, BTF3, YBX3, RPL35, MYL6, TMED10, UBB, OST4, SLC25A39, BNIP3L, EIF3K, HBA1, ALAS2, NCOA4, HBZ, RPS19, RPS9, UQCR11, GMPR, SNCA, SELENBP1, SLC25A37, HBA2, SKP1, MRFAP1, GSPT1, FTL, TPT1, ADIPOR1, RUNDC3A, IFIT1B, GUK1, GYPB, C1D, RPS12, RPL15, BABAM1, UQCRH, RNF10
Column: RMB2-24-e12671-s001.xlsx-TableS3-Unnamed_144

Genes (93): BCL2L1, MAP2K3, SLC25A39, SNCA, SMIM26, ABTB1, AHSP, RPS12, PSME1, YBX3, MT-CO1, SEC62, RNF10, TRIM58, UROD, BNIP3L, DCAF11, TCP11L2, HBA1, FBXO7, MXI1, FOXO3, RAP2A, NDUFA3, HBA2, SLC4A1, HEBP1, FTL, FECH, DDB1, HBD, GYPC, TPT1, PRDX6, EIF1B, ELOB, HBG2, OAZ1, ROMO1, DYNLL1, MAP1LC3B, LGALS3, UBB, SLC25A37, ST13, RPS15, CHURC1, HBM, MARCHF6, HBB, TERF2IP, HBG1, BABAM1, MKRN1, RPL19, GUK1, RPL21, HDGF, UBA52, ARL6IP1, AKAP19, GID8, C6orf62, RBX1, HBQ1, NCOA4, ADIPOR1, TENT5C, SKP1, ANK1, FBXO9, PRDX2, WASF2, GYPB, ATP5F1E, PHOSPHO1, ELOVL6, DCUN1D1, BPGM, RIOK3, BSG, RPS28, DYRK3, WNK1, CCNDBP1, TPGS2, COX7C, HPS1, SUGT1, ISCA1, OTUB1, MYL4, LAMTOR5
Column: RMB2-24-e12671-s001.xlsx-TableS3-Unnamed_146

Genes (95): BPGM, MORF4L1, HERC1, RPL41, ATP5ME, BTF3, HBA1, AHSP, RNF14, KLC3, RBX1, HPS1, LGALS3, GYPB, UBB, OAT, ACP1, PNRC1, UBE2B, ASDURF, HAGH, MBOAT2, OAZ1, CDC42, FIS1, FOXO3, EIF1, FTL, HBA2, PRDX6, SNCA, SLC4A1, BSG, UBA52, CISD2, RBM38, RPL36, FKBP8, H2AJ, GYPA, RNF10, SLC25A37, BNIP3L, C9orf78, GUK1, RANBP10, FTH1, CCNI, HBM, GABARAP, SELENOK, RPL35A, FGFR1OP2, SNU13, MFN2, GYPC, HBG1, TALDO1, ATOSB, NCOA4, HK1, GLRX5, HBG2, HBB, TENT5C, SERF2, MKRN1, BLVRB, PSMF1, GMPR, IFIT1B, ALAS2, LZIC, STRADB, UBE2H, AKAP8L, ATP7A, MIMS2, NUDT4, RGCC, HBD, DDB1, RNF123, RGS10, YBX3, FERMT3, RPL6, TRAPPC5, OST4, SLC25A39, ANXA7, MXI1, CR1L, SON, MYL6
Column: RMB2-24-e12671-s001.xlsx-TableS3-Unnamed_148

Genes (93): SLC4A1, HBG2, UBE2B, R3HDM4, CDKN2D, UBB, AHSP, MYL6, TCP11L2, TNIP1, AMPD3, UBA52, MICAL2, EIF1, HBA1, NDUFA11, BLVRB, SNCA, HBQ1, ALAS2, DCAF12, RANBP10, GYPC, UCP2, SLC25A37, BNIP3L, CCNDBP1, RPS3A, MED16, C11orf58, HBD, RNF10, BCL2L1, COX7C, RPS15, ATP6V1D, TPGS2, NCOA4, SLC14A1, SLC25A39, FECH, RPS12, CREG1, RPL21, GSPT1, SELENBP1, WNK1, GABARAP, UQCR11, MT-CO1, SAMD9, MIMS2, RIOK3, STOM, PABPC1, CTSB, EPB41, DNAJB2, PRDX2, EIF1AY, RPS14, ADIPOR1, PCMTD1, AP2S1, GNAS, MFHAS1, YBX3, SEC62, HBA2, HBG1, NSD1, PTPA, SKP1, PITHD1, HBM, GMPR, FKBP8, TERF2IP, STMP1, PCGF5, ARF1, SERF2, CA1, GLRX5, OAZ1, UBE2O, C9orf153, PIP4K2A, GPX1, OAZ2, NUP98, HBB, SAP18
Column: RMB2-24-e12671-s001.xlsx-TableS3-Unnamed_150

Paper: PMC12401139 (part 2 of 5)
